Paper: PMC11307524
Source: Rummagene, which extracts columns of genes from supplementary tables. Genes are given as human symbols even where the study used another organism, and not in the table's order.

Column: mmc1.docx-0-S1
Genes (18): RPS26, RPS16, RPS25, RPS21, RPS28, RPS29, RPS15, HTR1E, RPS13, RPS18, RPS19, RPS24, RPS17, RPS5, RPS20, FAU, RPS23, RPS27
